Paper: PMC11251365 (part 6 of 8)
Source: Rummagene, which extracts columns of genes from supplementary tables. Genes are given as human symbols even where the study used another organism, and not in the table's order.

Column: 12864_2024_10573_MOESM3_ESM.xlsx-b_Gene_IDs-OT_Green
Genes (1619): ABCA4 ABCA7 ABCB10 ABCG2 ABHD15 ABHD17C ABHD2 ABLIM2 ACLY ACSBG2 ACSF2 ACSL4 ACTR3B ACTR6 ACVR1C ACVR2B ADAMTS2 ADAMTS3 ADAMTS9 ADAMTSL2 ADAP1 ADARB2 ADCY1 ADCY8 ADCYAP1 ADGRA1 ADGRD2 ADORA3 ADRA1A ADRA2A ADRB3 ADSS1 AFAP1 AFAP1L2 AFG2B AGBL1 AGPAT4 AGR2 AGTR1 AGTRAP AHNAK2 AIDA AIFM3 AK4 AKAP10 AKAP5 AKAP7 AKR1D1 ALDH18A1 ALDOB ALG8 ALKAL2 AMER1 AMHR2 ANAPC13 ANAPC4 ANAPC5 ANAPC7 ANGPTL1 ANGPTL7 ANKEF1 ANKFN1 ANKRD31 ANKRD34C ANKRD37 ANKRD42 ANO10 ANO5 ANOS1 ANP32E ANXA13 ANXA4 ANXA5 ANXA6 AP1M2 AP2B1 AP3M1 AP5M1 APELA API5 APMAP APOD APP AR AREG ARHGAP10 ARHGAP22 ARHGAP24 ARHGEF16 ARHGEF26 ARHGEF39 ARID5B ARL11 ARL14 ARMC10 ARMC3 ARNT2 ARPC5 ARSG ARSJ AS3MT ASB1 ASB15 ASB7 ASNS ASPA ASPG ATG10 ATG16L1 ATG4B ATL1 ATP13A4 ATP6AP2 ATP6V1H ATPSCKMT AXIN2 B3GNT2 B3GNT4 B4GALT1 BACE2 BAG2 BAG5 BAIAP2L2 BANK1 BARD1 BARHL2 BARX2 BBS10 BCAR3 BCL10 BCL11A BCL6 BCO2 BDKRB2 BGLAP BHLHA9 BHLHE22 BHLHE40 BHLHE41 BIN1 BIRC5 BLVRA BMERB1 BMI1 BMP10 BMPER BNIP2 BRAT1 BRD3 BSPRY BTBD6 BTBD8 BTK C1QL3 C2CD4C C8A CA10 CA12 CA8 CABCOCO1 CABLES2 CABP1 CABP7 CACNA2D4 CACNG4 CACNG5 CADPS2 CALB1 CALB2 CALCB CALCR CAMK1D CAMK1G CAMK2D CAMKK2 CAMKV CAP2 CAPN5 CAPN8 CAPRIN2 CARNS1 CAV1 CAV2 CAVIN2 CBLN1 CBLN2 CBLN4 CBY2 CC2D2A CCDC126 CCDC134 CCDC148 CCDC174 CCDC178 CCDC181 CCDC28A CCDC51 CCDC82 CCDC92 CCK CCKBR CCNB2 CCNE1 CCNO CD164 CD36 CD38 CDC7 CDCA7 CDH20 CDH5 CDHR1 CDHR2 CDK20 CDKN1A CDKN1B CDKN2AIP CDR2 CDS1 CDX2 CEMIP CENPV CEP112 CEP63 CEP85L CFAP161 CFAP20DC CFAP251 CFAP300 CFAP53 CFAP58 CFAP99 CHCHD4 CHCHD7 CHD7 CHERP CHGB CHIC1 CHKA CHL1 CHMP2B CHODL CHRDL2 CHRM4 CHRM5 CHRNA4 CHRNA6 CHRNA9 CHRNB4 CHST13 CHST7 CHST8 CISD1 CISH CKB CKMT2 CLDN1 CLDN18 CLDN5 CLEC16A CLIC5 CLN8 CLSTN3 CLYBL CMC4 CMPK1 CNGA3 CNIH3 CNN3 CNOT2 CNOT8 CNPY1 CNRIP1 CNTD1 CNTF CNTFR CNTN6 CNTNAP5 COCH COL22A1 COL25A1 COL5A2 COL6A3 COL7A1 COLEC12 COPS3 CORO1C CORO6 CPAMD8 CPB2 CPEB1 CPLX3 CPNE2 CPNE4 CPO CPS1 CPXM2 CRABP1 CRB1 CRB2 CREB3L1 CREM CRHBP CRHR2 CRIP1 CRISP2 CRISPLD1 CRY1 CSF3R CSPG4 CSPP1 CSRNP1 CSRP3 CTCF CTDP1 CTDSPL2 CTNNA2 CTNND1 CTNS CTPS2 CTXND1 CUTA CXCL14 CYP19A1 CYRIB CYTL1 DACH1 DACH2 DACT1 DACT2 DAGLB DAP DAPL1 DARS2 DBX1 DCAF17 DCAF6 DCLRE1C DCP1A DCP1B DCTD DDX42 DEAF1 DERA DEUP1 DFFB DHCR24 DHRS11 DHTKD1 DISP2 DKC1 DLAT DLG1 DLGAP1 DLK1 DMRT1 DNAAF11 DNAAF3 DNAAF5 DNAH12 DNAI1 DNAI2 DNAI4 DNAJC12 DNMT3B DOCK11 DOK4 DOK6 DOLK DPAGT1 DPY19L1 DPYD DPYSL3 DPYSL4 DRAXIN DRC3 DRC9 DRD1 DRD5 DTNBP1 DTWD1 DUSP1 DUSP10 DUSP14 DUSP28 DUSP5 DUSP6 DYDC1 DYNLT3 DYRK4 EBF1 EBF3 ECD ECE2 EDA2R EDN3 EDNRB EFHC1 EFHC2 EFHD1 EFNA2 EFNA5 EHHADH EIF3B EIF4EBP2 EIF5A2 EIF6 ELAVL4 ELOVL6 EMB EMX2 EN1 EN2 ENDOV ENO2 ENO4 ENTPD1 EPC1 EPHB6 EPHX4 EPS8 ERC2 ERG ERICH3 ESR2 ESRP2 ETFDH ETV1 ETV3 EVA1B EVPL EXOC1L EXOC3L1 EXOSC3 EZH2 F3 FABP1 FABP3 FAHD1 FAM133B FAM167A FAM174B FAM20A FAM222B FAM234A FAM240A FAM53A FAN1 FAT2 FAT3 FBLN1 FBRSL1 FBXL14 FBXL7 FBXO2 FBXO22 FCHSD1 FDFT1 FER1L6 FEZF2 FFAR4 FGA FGD4 FGF1 FGF16 FGF8 FHL1 FHL3 FHOD1 FILIP1 FLOT1 FLT4 FLVCR2 FN1 FNDC10 FNDC3B FNDC5 FNDC9 FOXB1 FOXF2 FOXG1 FOXN1 FOXN3 FRMD7 FRRS1 FSBP FST FSTL4 FUT4 FZD1 FZD10 FZD8 G6PC2 GAB2 GABARAPL1 GABBR2 GABPB1 GABRA5 GABRD GABRG1 GABRG3 GAD2 GALNT11 GALNT12 GALNT14 GALNT17 GALNT18 GALNT7 GALNT9 GALR2 GAP43 GAS7 GASK1A GATA2 GATA3 GATB GBGT1 GBX2 GC GCGR GCK GCNA GCNT3 GDF2 GEMIN5 GFER GFOD2 GFRA1 GFRA3 GFRAL GGA1 GGT1 GHITM GHRH GHRHR GHSR GID8 GJA1 GJB2 GLIS1 GLOD4 GMEB1 GMNC GNAS GNB1L GNG2 GOLGA5 GOT2 GPA33 GPALPP1 GPD1 GPD1L GPER1 GPI GPNMB GPR119 GPR142 GPR156 GPR20 GPR21 GPR52 GPR6 GPR68 GPSM2 GRAMD2A GRAP GRB14 GRB2 GREB1L GREM1 GRHL1 GRIN3B GRIP1 GRM2 GRM7 GSG1 GSTCD GTF2H3 GTF2IRD1 GTF3C4 GTF3C5 GUCA1B GUCA1C GUCY1A1 GUCY1A2 GUCY2F HABP2 HACD3 HCN3 HDX HEY1 HEY2 HHIP HIC2 HIVEP2 HJURP HLF HMGCR HMGCS1 HMGCS2 HNRNPLL HOMER2 HOXA7 HOXB9 HOXD9 HPCAL1 HPCAL4 HPD HPDL HPSE HRH3 HS3ST1 HS3ST2 HS3ST4 HS6ST2 HS6ST3 HSD11B2 HSPA9 HSPB1 HSPB8 HTR1B HTR1D HTR1E HTR1F HTR2C HTR4 HTR5A HTR7 IBSP IDI1 IFRD1 IGF2BP3 IHH IKBIP IL11RA IL17B IL17REL IL22RA1 IL23A ILDR1 ILDR2 ILKAP ING3 ING5 INHBA INHBB INSIG1 INSM1 INSM2 INSYN2A IPCEF1 IRF6 IRX3 IRX4 IRX5 ISM1 ITGA3 ITGB1 ITGB3 ITGB3BP ITIH5 ITPKB ITPRIPL2 IVNS1ABP JADE2 JAK3 JAZF1 JKAMP JOSD1 JPT1 JUP KANK4 KAT6B KATNAL1 KCNA3 KCNA5 KCNB2 KCNC1 KCNC4 KCNE3 KCNE4 KCNG1 KCNG2 KCNG3 KCNH5 KCNH8 KCNIP2 KCNJ1 KCNJ15 KCNJ16 KCNJ2 KCNJ4 KCNK10 KCNK12 KCNK15 KCNK18 KCNK9 KCNS1 KCTD8 KDM2B KDM4B KDM4C KDM8 KERA KHDC4 KHDRBS2 KHDRBS3 KIAA0319 KIAA0513 KIAA1549 KIF23 KIF3A KIF4A KIFAP3 KIT KITLG KLC1 KLF11 KLF15 KLF6 KLF7 KLHL1 KLHL14 KLHL21 KLHL26 KLHL40 KLHL5 KLHL8 KMO KNG1 KPNA4 LAMA1 LAMB1 LAMB3 LAP3 LAPTM4B LBH LCMT2 LEF1 LEKR1 LEMD3 LGALS8 LHFPL6 LHX6 LIAS LIMD1 LIN7A LIPC LLGL2 LMO3 LNP1 LNPK LNX1 LONRF1 LOXL4 LPIN2 LRFN2 LRFN5 LRIT1 LRIT3 LRRC17 LRRC18 LRRC23 LRRC28 LRRC41 LRRC45 LRRC4C LRRC52 LRRC58 LRRC70 LRRC75B LRRC8A LRRC8B LRRN1 LRRN4 LRRTM1 LRRTM2 LRSAM1 LURAP1L LUZP2 LVRN LY75 LYPD1 LYPD6B LYSMD4 MAB21L1 MAEL MAF MAFA MAFG MAFK MAGI1 MAGT1 MAL2 MALRD1 MAMDC4 MAN1A2 MAP1B MAP3K15 MAP3K20 MAP3K7CL MAP6 MAP7D2 MAPK11 MAPK14 MAPK4 MAPK6 MARCO MARK3 MASP1 MASTL MATCAP2 MATN1 MBIP MBNL1 MBOAT1 MC3R MC5R MCEE MCFD2 MCM2 MCTP1 MCTP2 MCU MCUB MDGA1 MECOM MEI4 MEIS1 MEIS2 MELTF MET METTL14 METTL24 MFF MFSD6 MGMT MICU1 MIGA1 MIIP MKRN2 MLLT11 MLNR MMD2 MMP11 MMP17 MMP9 MMRN1 MOGAT2 MORN3 MOV10L1 MPL MPP7 MPPED1 MPZ MPZL1 MRAP2 MRAS MREG MRGBP MRNIP MSANTD4 MSGN1 MSI1 MSI2 MSRB3 MTFR1 MTHFD1 MTMR1 MTMR10 MUC1 MUSK MXD4 MYADML2 MYB MYBPC3 MYBPH MYCL MYH7B MYLK2 MYLK3 MYO19 MYO1A MYO5C MYO7A MYOD1 MYOG MYOZ3 MYT1L NABP1 NADK2 NAF1 NANOS3 NAPEPLD NAPRT NAXD NCBP2 NCK2 NCOA4 NDC80 NDFIP1 NDNF NDST4 NECAB1 NEFH NEFL NEFM NELL1 NETO1 NEUROD1 NEUROD2 NEUROD6 NEXN NFATC2 NFIL3 NFILZ NGB NHLH2 NHLRC4 NHSL2 NIPAL4 NKAIN2 NKAIN3 NKRF NKX3-2 NLGN4X NMB NMBR NME1 NMNAT3 NMUR2 NOBOX NOTUM NOXA1 NPAS4 NPBWR2 NPC1 NPNT NPR2 NPR3 NPS NPTX2 NPTXR NPY2R NPY5R NR1D2 NR1H4 NR2E3 NR4A2 NR4A3 NRG2 NRG4 NRIP1 NRIP3 NRN1 NRROS NRSN1 NRXN3 NSG1 NT5DC1 NTN3 NTNG1 NTS NTSR1 NUAK2 NUDT7 NUDT9 NUP93 NWD2 NXPH1 NXPH2 NXPH3 NYAP2 OCA2 OCRL ODAD4 ODC1 ODR4 OFD1 OGDH OLFM3 OLIG3 OMG OMP ONECUT1 ONECUT3 OPHN1 OPRD1 OPRK1 OPRL1 OPRM1 ORC3 ORC4 ORC5 OSBPL8 OTOP2 OTX1 OTX2 P2RX3 P2RX4 P2RX5 PACSIN3 PAFAH1B2 PANX1 PAPPA PAPSS1 PAQR3 PAQR9 PARD3 PARVB PATJ PAX5 PAX6 PBX1 PCBD1 PCCB PCDH11X PCDH17 PCDH18 PCDH8 PCMTD1 PCOLCE2 PCP2 PCSK2 PDE11A PDE1A PDE3A PDE3B PDE4B PDE8A PDGFB PDGFD PDK4 PDLIM1 PDLIM5 PDXDC1 PDZK1IP1 PDZRN3 PDZRN4 PEAK1 PENK PER3 PFKFB3 PFN2 PGAP1 PGF PGM2 PGR PHACTR3 PHETA1 PHF12 PHF13 PHKA2 PHLDA2 PIANP PIMREG PITX1 PIWIL1 PIWIL2 PKM PKNOX2 PLA2G12A PLCB1 PLCD3 PLCD4 PLCH2 PLCXD3 PLEKHA3 PLEKHA7 PLK2 PLK5 PLOD1 PLPPR1 PLPPR4 PLSCR5 PLVAP PLXNA2 PLXNA4 PLXNC1 PM20D2 PMAIP1 PMF1 PNPLA1 PNPO PNRC2 PODXL POFUT3 POGLUT2 POLA1 POLB POLD3 POLDIP3 POMGNT2 POU2AF3 POU2F3 POU4F3 POU6F2 PPM1F PPP1R3D PPP1R7 PPP3CB PPP4R3A PPTC7 PRAM1 PRDM8 PREP PREX1 PRICKLE2 PRKAR1B PRKCD PRKCE PRNP PROCA1 PROKR1 PROM1 PROSER2 PROX1 PRPH PRPS1 PRPS2 PRR5 PRSS12 PRSS2 PRXL2A PSTPIP1 PTCD3 PTEN PTER PTGFRN PTN PTP4A3 PTPRN PTPRO PTPRQ PTPRU PTX3 PWWP3A PXK PXYLP1 PYGL QPCT QSOX1 RAB17 RAB25 RAB35 RAB36 RAB39A RAB3B RAB3IP RAB4A RAB6A RABGGTB RADIL RANGAP1 RAP2A RAP2B RASAL1 RASEF RASGEF1B RASGEF1C RAX RBBP8 RBM24 RBM46 RBP1 REELD1 REL RELT REM1 REXO1 REXO4 RFLNA RFTN1 RFX6 RFX7 RGL1 RGR RGS20 RGS5 RGS9 RHBDD1 RHBDD2 RHCG RHOBTB1 RHOD RHOQ RIBC2 RILP RIMS1 RIMS2 RIOK2 RIPK2 RIT2 RLBP1 RNASEH2B RNF11 RNF128 RNF149 RNF20 ROBO3 ROR1 RPA2 RPGR RPRML RPS6KA1 RPS6KA2 RRAD RRAGD RRH RSBN1L RSPH3 RSPH4A RSPO1 RSPO3 RSRC1 RSU1 RTF1 RTTN RUNX1 RUNX1T1 RWDD2B RXFP3 RYR2 S100A10 SAAL1 SACK1G SARDH SART3 SBDS SBK1 SCAF8 SCG2 SCG3 SCNN1G SCUBE1 SCYL3 SDC1 SDCBP2 SDK2 SEC13 SEC23IP SELENBP1 SEMA3E SEMA3G SEMA5B SEMA6A SEMA7A SENP8 SEPSECS SEPTIN11 SEPTIN9 SERBP1 SERPINE2 SERTM2 SESN1 SETD4 SFI1 SFRP2 SFXN1 SGK1 SGK2 SGK3 SGPP2 SGSM1 SH2D2A SH2D4A SH3BGR SH3BGRL SH3BGRL2 SH3BP2 SH3BP4 SH3D19 SH3TC1 SHANK2 SHC4 SHD SHISA2 SHISA3 SHISA5 SHISAL1 SHLD1 SIAH3 SIM2 SINHCAF SIX3 SKAP2 SKOR2 SLC11A1 SLC12A1 SLC12A2 SLC12A4 SLC15A5 SLC1A2 SLC24A2 SLC25A4 SLC25A40 SLC25A44 SLC25A48 SLC26A3 SLC27A5 SLC29A1 SLC2A13 SLC30A3 SLC34A2 SLC35A5 SLC35D1 SLC35F1 SLC35F4 SLC35G1 SLC35G2 SLC38A10 SLC39A11 SLC40A1 SLC41A2 SLC44A2 SLC4A2 SLC4A3 SLC4A8 SLC60A1 SLC66A1 SLC6A1 SLC6A17 SLC6A7 SLC7A11 SLC7A3 SLC8A3 SLC9A1 SLC9A8 SLCO4A1 SLIT3 SLITRK4 SMAD1 SMC4 SMCO3 SMCO4 SMPX SNAP47 SNCA SNCAIP SNIP1 SNRK SNX9 SOCS4 SOCS5 SOCS7 SOST SOSTDC1 SOWAHA SOWAHD SOX1 SOX13 SOX14 SP5 SP7 SP8 SP9 SPAG16 SPAG6 SPAST SPATA17 SPATA7 SPIDR SPINK2 SPIRE1 SPMIP7 SPP1 SPRED2 SPRTN SPRY2 SPSB1 SPSB4 SPTSSB SQLE SRCIN1 SRD5A2 SRP68 SRPRA SRPX2 SRXN1 SS18 SSH2 SSPN SST SSTR1 SSTR5 ST3GAL5 ST8SIA5 STARD10 STARD4 STARD8 STAU1 STC1 STC2 STIM2 STK32B STMN2 STN1 STON1 STUM STXBP6 STYXL1 SUSD4 SV2C SVEP1 SWI5 SYCN SYCP2 SYDE2 SYNC SYNDIG1 SYNDIG1L SYNGR3 SYNPR SYT10 SYT17 SYT4 SYT9 SYTL4 TAC1 TACC2 TADA1 TAF1A TAF2 TAF4B TAL1 TAS1R3 TAX1BP3 TBC1D16 TBCK TBR1 TBX19 TBX3 TC2N TCAF2 TCAIM TCF7 TCF7L2 TCIM TCOF1 TECTA TEKT1 TELO2 TES TEX11 TEX12 TEX14 TEX9 TFAP2A TFAP2B TFAP2E TFPI TGDS TGFBR3 TGOLN2 THAP11 THBS3 THNSL2 THRB THY1 TICRR TINAG TIPE3 TLCD4 TLX1 TM4SF18 TM4SF19 TMC3 TMC5 TMEM121 TMEM130 TMEM132D TMEM150C TMEM158 TMEM184A TMEM200A TMEM200B TMEM200C TMEM213 TMEM242 TMEM243 TMEM255A TMEM255B TMEM268 TMEM275 TMEM45A TMEM62 TMEM64 TMEM71 TMPRSS2 TNFRSF13C TNFRSF19 TNFRSF1B TNFRSF25 TNFRSF9 TNNT2 TNNT3 TOM1L1 TOMM34 TOP3A TOPORS TOX3 TRAF1 TRAPPC3L TRDN TRIB1 TRIM33 TRIM36 TRIM45 TRIM66 TRIM71 TRIM9 TRIQK TRMT13 TRMT44 TRMT61B TRMT9B TRPC3 TSC22D2 TSEN2 TSPAN12 TSPAN18 TSPAN32 TSPAN4 TSPEAR TTC28 TTC38 TTC7B TTF1 TTL TTPA TUBAL3 TUBB1 TUBD1 TULP1 TULP3 TXNRD1 TYR UBA7 UBR2 UBXN6 UCHL1 UFSP2 UGP2 UNC13C UNC5A UNC5D UPK1B UPP1 USP14 USP28 USP36 USP5 UTP14A UTP25 VAT1 VAT1L VAX2 VEGFA VEGFD VGF VGLL2 VGLL3 VGLL4 VHL VIP VIPR1 VIPR2 VPS54 VRK1 VWA1 VWA5B1 VWC2 VWC2L WASF1 WASHC1 WASHC3 WDFY2 WDR31 WDR70 WDR72 WDR93 WIF1 WNT10A WNT2B WNT3A WNT8B WRAP53 XIRP1 XKR4 XPR1 XRCC4 XRN2 YPEL1 YWHAH ZAR1 ZBBX ZBTB14 ZBTB18 ZBTB7C ZC3H12C ZC3H14 ZC3H3 ZCCHC4 ZDHHC23 ZDHHC6 ZEB2 ZFX ZHX3 ZIC1 ZMAT3 ZMAT4 ZNF385B ZNF385C ZNF423 ZNF511 ZNF521 ZNF711 ZNF831 ZNF839

Column: 12864_2024_10573_MOESM3_ESM.xlsx-b_Gene_IDs-OT_Black
Genes (417): AAK1 ABCC3 ABCG5 ACER2 ACKR4 ACOD1 ACRBP ACSS1 ADAMTS14 ADAMTS15 ADAP2 ADCY5 ADD3 ADGRL4 AKAP17A ALG9 ALOX5AP ANKRD35 APBA3 APBB1IP APOF ARHGAP15 ARHGAP25 ARHGAP27 ARHGAP45 ARPC1B ARSI ASAH1 ASPM ATP1B4 B2M BAIAP2L1 BATF3 BBS12 BCL2A1 BID BIN2 BLK BLNK BRD3OS BRINP2 C1QB C1QC C1QTNF12 C1S C3 CALHM6 CARD11 CASP6 CASP7 CBR4 CBX1 CCDC69 CCL17 CCNA2 CCNL1 CCR4 CCR5 CCR7 CD14 CD2 CD247 CD274 CD28 CD3E CD4 CD5 CD58 CD6 CD7 CD74 CD79B CD83 CD8B CDCA3 CDK1 CDK5RAP3 CENPC CENPE CENPU CEP55 CEP85 CFH CFLAR CH25H CIITA CMPK2 CMTM3 CMTM7 COG7 CPSF2 CRLF3 CRTAM CRYM CSF1R CSF2RB CTLA4 CTSS CX3CL1 CYTH4 CYTIP DDRGK1 DENND2D DIS3L2 DLG3 DNALI1 DNASE1L3 DNASE2B DNTT DOC2B DOCK2 DOCK8 DRAM1 DRC10 DSG4 DTX3L DUSP11 E2F2 EIF2AK2 ELF1 EOMES EPCAM EPHA3 EPSTI1 ERN2 ETS1 ETV7 EVI2A EVI2B FAS FBXW7 FCER1G FERMT1 FGB FGF22 FHIP1A FLI1 FLNC FLT3 FN3K FOXS1 FYB1 GALNT6 GDA GEMIN4 GFI1 GFM1 GGA2 GLDC GLE1 GMPPB GPR132 GPR143 GPR146 GPR160 GPR174 GPR18 GPR34 GPR55 GPR65 GPR82 GSDMA GZMA HACD4 HAUS8 HELT HELZ2 HHEX HLCS HSPB3 HSPG2 HVCN1 IFI30 IFI35 IFI6 IFNG IFT80 IKBKE IKZF1 IKZF3 IL10RA IL15 IL18RAP IL1R2 IL21R IL2RG IL33R IL4R IL7R INPP5D INPP5K INSC INTS10 IRAG2 IRF1 IRF4 IRF7 IRF8 ITGA11 ITGA4 ITGB2 ITK ITPRIP JAML JCHAIN JDP2 KATNB1 KCNA2 KDM1A KLF13 KLHL6 KLRG1 KPNA2 LAG3 LAPTM5 LCK LCP1 LCP2 LETMD1 LIF LIME1 LIPI LMOD1 LPAR5 LPAR6 LPXN LRP3 LRRC34 LSP1 LYN LYVE1 MAN2B2 MAP3K8 MAPK15 MATK MCOLN2 MED6 MELK MFNG MFSD1 MINAR2 MKI67 MLF1 MMRN2 MOV10 MPEG1 MRPL45 MTG2 MTHFD1L MUC4 MYO1F MZB1 N4BP2L1 NAALADL2 NELFCD NKX1-2 NLRC3 NLRC5 NME9 NMI NOP14 NPHS2 NUB1 NUF2 OCIAD2 OLFML1 OMD OSMR P2RX1 P2RY12 P2RY14 P2RY6 PALMD PANK3 PARP10 PARP9 PATL2 PDCD1 PDCD1LG2 PDGFRL PDLIM3 PDZD7 PEAK3 PEPD PI4K2B PIK3AP1 PKD2 PKDCC PKN3 PLBD1 PLD4 PLEK PLK1 PLSCR1 PODN POFUT2 POLG POLR3E POU2AF1 PPARD PRCC PRDM1 PRKCQ PSD PSTPIP2 PTAFR PTPN22 PTPN6 PTPRC PTPRCAP RAB44 RAC2 RASGRP1 RASSF3 RBM43 RCSD1 RGMA RGS1 RGS10 RGS18 RHOF RHOG RNF135 RNF213 RRM1 RRM2 RSAD2 RUFY4 RUNX3 SAP30 SASH3 SBNO2 SCPEP1 SCTR SEC11C SEC22C SELE SELPLG SEPHS1 SERPING1 SGCA SH2D1A SH2D1B SH2D4B SH3BP1 SKAP1 SLA SLBP SLC17A9 SLC23A1 SLC25A25 SLC27A3 SLC2A6 SLC33A1 SLC67A1 SLC75A1 SLC7A10 SMC2 SMIM5 SMPD4 SOCS1 SOCS3 SOD3 SP6 SPI1 SRGN STAB1 STAT1 STING1 STRA8 SUCNR1 SYCP1 SYNE2 SYT3 SYTL1 SYTL3 TBX21 TEK TENT5C TFEC THEMIS TICAM1 TLR2 TLR3 TLR5 TMEM140 TMEM144 TMEM156 TMEM207 TMEM220 TMEM273 TNFRSF13B TNFRSF18 TNFSF13B TOP2A TOR1B TRADD TRAF3IP3 TREM2 TRIM25 TRIM65 TRMT5 TRMT61A TTF2 TXNDC5 UBASH3A UBE2A UNC13D USP18 VCAM1 VRTN VSIR WDFY4 XCR1 YBEY ZNFX1 ZP2

Column: 12864_2024_10573_MOESM3_ESM.xlsx-b_Gene_IDs-OT_Darkgrey
Genes (91): AASDHPPT ACE2 ADPRHL1 ANGPTL5 ARHGAP20 ARL13B BEND2 BTBD18 CCDC83 CCDC89 CCDC90B CCNA1 CDADC1 CEP126 CFAP44 CKAP2 CRACDL CRACR2A CYFIP1 DDX10 DHRS12 DIAPH3 DNAJB13 DRC1 ECRG4 ENDOD1 FBXO40 FHL2 FOXM1 FSTL1 GFPT1 GLOD5 GNB3 GPR12 GPR135 GPR83 GRIK1 GRPR GTF2E1 HGD HSD3B1 IL17D ITFG2 KLF5 LACC1 LNX2 ME3 MFAP5 MICU2 MRPL30 MSL3 MTIF3 NEK3 NUFIP1 P2RY2 P2RY8 PARP11 PCYT1B PDC PDCL3 PIBF1 PIGA POSTN PROZ PRSS23 PRTFDC1 QTRT2 RCBTB2 REPS2 RFC3 RGN RHNO1 SERTM1 SKA3 SLC35F2 SLC9A7 SLC9D1 SLN SMAD9 TBC1D4 TCEANC TMEM139 TOR4A TRIM63 TUBGCP5 UGGT2 UPF3A VAMP1 ZAR1L ZNF185 ZRSR2

Column: 12864_2024_10573_MOESM3_ESM.xlsx-b_Gene_IDs-OT_Maroon
Genes (21): AIFM2 AKIP1 ANO1 APIP CAT CCDC32 CCDC86 DENND2B DTD2 GPR176 IRAG1 IVD NOC4L PPP1R14D RIC3 RMDN3 SLC39A13 SSH3 TRPM5 TSSC4 UEVLD

Column: 12864_2024_10573_MOESM3_ESM.xlsx-b_Gene_IDs-OT_Paleturquoise
Genes (93): AACS ACTA1 ACTR2 ADAMTS10 ADK ADSS2 AIG1 ALG12 AP1M1 ARAP1 ARMC1 ATP1B1 ATP1B3 AUH BAIAP2 BOC CBFA2T3 CFL2 CPB1 CPNE3 DNAH7 DNAJA2 DOK1 DYNLL2 EIF4E ELAC1 EPHB1 ESRRG EXTL2 FABP5 FBXO25 FGF9 FKBP14 FOSL2 FPGT FRMD5 GCLM GLUD1 GPR78 HSD17B12 HSD17B4 IMPA1 INPP5A ITFG1 KIF7 KYNU LY96 MDH1 NARS1 NCAPH2 OPTN PANX2 PCMT1 PDCD4 PELO PHF19 PIGK PIP4P2 PLD1 POLH PPP3R1 PRRX2 PSMD12 RAB11B RAB2A RAB31 RAVER2 RCAN3 RFK RFLNB RTCA SEC61A2 SH3GL2 SLC1A1 SMAP1 SMIM13 SNCG SOD2 SPP2 ST3GAL4 STX16 SUCLA2 SUCLG1 TBC1D31 TMEM163 TRIAP1 UBE2J1 USP49 YWHAB YWHAQ YWHAZ ZMPSTE24 ZRANB2

Column: 12864_2024_10573_MOESM3_ESM.xlsx-b_Gene_IDs-OT_Salmon4
Genes (27): ACTC1 AGTR2 AKAP14 AMN BDKRB1 CABP2 CELF1 CHAC1 CIPC DDX24 DPH6 FEN1 GEMIN2 GSKIP NUBPL NUDT14 PRORP PROX2 SLC10A1 SLC39A9 TDRD9 TSHR TSLIG3B UBR7 WDR89 XRCC3 ZNF770

Column: 12864_2024_10573_MOESM3_ESM.xlsx-b_Gene_IDs-OT_Magenta
Genes (257): ADPRS AGR3 AKAP13 ALKBH4 ANKRD49 ANKRD6 AP5S1 APOOL ARHGEF4 ASTN1 ATOX1 ATP6AP1 B3GAT2 BLMH BMPR2 BORCS5 BPHL C5 CADM3 CASP3 CD96 CDO1 CEP135 CHAF1A CISD2 CLEC3B COMMD9 CPT1A CREB3L4 CTDSPL DEK DENND10 DHX9 DNAH9 DPYSL2 DTHD1 DUS1L DUSP16 DUT DYNLT2 EEF1A1 EEF1B2 EEF1D EFCC1 EIF3E EIF3F EMILIN3 ENKD1 EPAS1 EPO ERAL1 ERLIN2 ETV4 EVA1C EVC EVL FAM114A1 FAM237A FAU FBXL18 FBXO16 FBXW11 FGF20 FIGNL1 FOXF1 FZD7 GDAP2 GEMIN6 GFI1B GNGT2 GPR27 GPR87 GPRIN3 GPT2 GPX7 GRM3 GSK3B HDAC8 HOPX HOXD8 HSPB7 HUS1 IFNGR2 IFT52 IKZF4 IL5RA IL7 IRS2 ITIH4 KCNK5 KCNMA1 KIF26A LHPP LRRC14B LRRC72 MAEA MAP1A MAVS MC2R MEGF11 MKNK1 MN1 MRPL19 MTMR9 MTTP MYDGF NAAA NACA NACC2 NCOR2 NDUFB8 NECAP1 NECTIN4 NIPAL1 NOA1 NOVA1 NOX5 NPAS3 NR0B1 NTRK3 NUDT6 NUP42 OBSL1 PAGR1 PALLD PAX9 PCARE PCDH7 PCP4 PECAM1 PERM1 PEX11A PLCB2 PLEKHA8 POC1A POGLUT1 POLD1 POMK POPDC3 PPA2 PPL PPP1R3B PRMT9 PRPF18 PRR36 PRRG1 PTGR1 RFC1 RHBG RNFT2 RP1L1 RPL10A RPL11 RPL13 RPL13A RPL14 RPL15 RPL18A RPL21 RPL22 RPL23A RPL24 RPL26L1 RPL27 RPL27A RPL29 RPL3 RPL30 RPL31 RPL32 RPL34 RPL35 RPL35A RPL36 RPL36A RPL37 RPL3L RPL4 RPL5 RPL7 RPL7A RPL7L1 RPL8 RPL9 RPLP0 RPLP1 RPLP2 RPS11 RPS12 RPS13 RPS14 RPS15A RPS16 RPS17 RPS2 RPS20 RPS23 RPS24 RPS25 RPS26 RPS27A RPS3 RPS3A RPS4X RPS6 RPS7 RPS8 RPSA SAP30L SBSPON SCFD2 SDAD1 SENP2 SH3BP5 SIKE1 SKI SLC1A4 SLC25A27 SLC26A2 SLC2A1 SLC30A8 SLC39A1 SLC9A3 SLIT2 SMARCAL1 SMPDL3B SNRNP25 SNRNP35 SNRPF SNX8 SPO11 SS18L1 SYT2 SYT8 TAFA1 TANGO2 TBC1D19 TECRL TFAM TMEM192 TMEM41A TNS1 TOP1MT TPT1 TRAFD1 TRIM29 TTC29 UBA52 UBE2T UBTD2 UBXN11 URGCP URI1 UTP18 VPS37B WFS1 ZMAT2

Column: 12864_2024_10573_MOESM3_ESM.xlsx-b_Gene_IDs-OT_Purple
Genes (196): ABCB5 ACAD11 ACOT13 ADHFE1 AGMO ALDH5A1 ALKAL1 ANGPT1 ANKRD29 ANKRD46 ASTE1 ATAD2 ATP6V0D2 ATP9B BAALC BLOC1S4 BLOC1S5 BPNT2 BRD9 BTD CABLES1 CASD1 CCN4 CDKAL1 CEP76 CHST9 CIBAR1 CIDEA CLVS1 CMTM6 CNDP2 CPQ CRPPA CTHRC1 DBF4 DCAF13 DCDC2 DIPK1C DPEP1 DSCC1 DYNC2I1 E2F5 ECI2 EEPD1 EIF3H ELP2 ENKUR ENTPD3 EPDR1 ESRP1 EXOC2 FAM221A FASTKD3 FKBP9 FRRS1L GALR1 GATAD1 GDAP1 GDF6 GEM GFOD1 GGH GIT2 GLIPR2 GMNN GPLD1 GSDME GYS2 HACL1 HEPACAM2 HSBP1L1 IGFBP1 IMPA2 INVS ITGA9 KCNG4 KCTD1 KLHL36 LACTB2 LRRCC1 LYPLA1 MAK MARCHF11 MATN2 MC4R MCM4 MCMDC2 MEAK7 MED10 MED30 METTL4 MIMS1 MIOS MPPE1 MRPL13 MRPL3 MRS2 MSMO1 MSRB2 MTBP MTERF3 MTRR MYLIP MYMK MYO3A MYOM1 NCALD NEK11 NFATC1 NKIRAS1 NPHP3 NPSR1 NSMAF NUDCD1 OSR2 OTUD6B OTULINL OXSM PDE7A PKIA PLEKHF2 POLR2K PPDPFL PPP1R3G PPP1R42 PRELID3A RAD54B RALBP1 RAMP3 RANBP9 RAPGEF5 RBIS RHPN1 RIOK3 RNF138 RNF182 RPA3 RRM2B RSPO2 SACK1A SCGN SDCBP SDR16C5 SEH1L SLC12A7 SLC22A23 SLC35B3 SLC66A2 SLC6A19 SNTB1 SPAG1 SRD5A1 SRI STEAP1 STK3 SUGCT SULF1 SYBU SYCP2L TBC1D7 TCF24 TDP2 TERT TGM4 TGS1 THOC1 TMC2 TMED6 TMEM42 TMEM65 TMEM67 TMEM70 TMEM74 TPD52 TRAPPC9 TRHR TRIP13 TRPA1 TWSG1 TXNL4A UMAD1 UTP23 VAPA VDR VPS13B VPS41 VPS4B WIPF3 WNT7A WRNIP1 YES1 ZBTB10 ZFAND1 ZHX1 ZHX2 ZMYND11

Column: 12864_2024_10573_MOESM3_ESM.xlsx-b_Gene_IDs-OT_Mediumpurple3
Genes (54): ADCY7 ADGRG1 AMFR ARL2BP ATP6V0D1 B3GNT9 BBS2 BCO1 CA5A CBFB CCDC102A CIDEC CMTR2 CNGB1 COTL1 DHX38 DRC7 ELMO3 FANCA GALNS GINS3 HSBP1 HSD17B2 HSDL1 HSF4 IL17C KIFC3 KLHDC4 LONP2 MBTPS1 MFRP MLKL MMP2 MPHOSPH6 MTHFSD NAT1 NRN1L OGFOD1 ORC6 PKD1L2 PLCG2 PNP POLR2C POP4 PPP1R3E PSKH1 RBL2 RFWD3 SHCBP1 SLC38A8 SLC7A6OS TMEM170A TPPP3 ZDHHC7

Column: 12864_2024_10573_MOESM3_ESM.xlsx-b_Gene_IDs-OT_Orange
Genes (136): ABCC8 ACAT2 ACOT7 ADCY2 ADGRB3 ADRA2C ALK AMIGO2 ANK1 AP3M2 ARHGEF9 ARMC8 BCL11B BEGAIN BMAL1 C2CD5 CADPS CAMK2G CAMK2N1 CAMK4 CAMTA1 CASKIN2 CCDC85C CHN2 CLDN19 CRTAC1 CTNNB1 CTXN1 DAB2IP DIRAS2 DKK2 DLG2 DMD DPP6 EIF5 ELAPOR2 ELMOD1 EPC2 FAM110C FAM184A FAM184B FBXO33 FGD6 FGF13 FLRT3 FRMD3 FSTL5 GAD1 GCNT4 GPHN GRIP2 GRM1 GRM8 GSG1L HACE1 HCN1 INPP4B INSYN2B IRS1 KCNC2 KCND2 KCNF1 KCNIP4 KCNJ6 KCNK2 KCNS2 KCNT1 KDM5B KIF16B KLF10 LDB2 LIMK2 LMX1A LRP4 LRRK1 LYZ LZTR1 MAPK12 NFE2L1 NGEF NHERF2 NIPSNAP2 NKX2-2 NLK NLRX1 NPAS2 NR2F2 NR5A2 OBI1 OGFOD3 OSBPL9 PAK2 PAK6 PAX3 PBX3 PDGFA PEX5L PIK3IP1 PPFIA2 PPFIBP1 PPP2R2D PPP3CA PRIMA1 PWWP2A QDPR RBFOX1 RBM26 RGS6 RGS7 RIPOR2 RORA SEMA4G SERTAD2 SH3RF3 SHISA9 SHOX SHROOM2 SLC35F3 SLC4A11 SNX17 SORBS2 SPHKAP STRIP2 SYT13 TIAM1 TIMP2 TOX TRERF1 TRIB2 TRIM32 TRPC5 TSHZ1 TTC33 TTLL11 UTRN ZFPM2

Column: 12864_2024_10573_MOESM3_ESM.xlsx-b_Gene_IDs-OT_Plum2
Genes (33): ARL8A BCAS2 CSRP1 DCST1 DRAM2 DYRK3 ELAPOR1 ELF3 KCTD20 MAPKAPK2 NFKBIZ PFKFB2 PHLDA3 PIGR PKP1 PM20D1 PTPN7 RAB29 RAB7B RGP1 RHEX RUMY1 SLC16A4 SLC26A9 SLC45A3 SRGAP2 SYPL2 SYT6 TMEM183A TNNI1 TSHB UBL7 YOD1

Column: 12864_2024_10573_MOESM3_ESM.xlsx-b_Gene_IDs-OT_Floralwhite
Genes (43): ARHGEF37 BNIP1 BRD8 C1QTNF2 CAMLG CCNG1 CDC23 CPEB4 CREBRF DOK3 EIF4E1B ERGIC1 FAM114A2 FAXDC2 FGD2 GABRG2 GNPDA1 HBEGF HMMR IL12B KCTD16 KIF20A LARS1 MEIKIN MFAP3 NME5 NUDCD2 PARP3 PCBD2 PDLIM4 PTTG1 RAD50 RARS1 RNF14 SGCD SLC22A4 SLC34A1 SLU7 SPARC STK32A TERF1 TMIGD1 TXNDC15

Column: 12864_2024_10573_MOESM3_ESM.xlsx-b_Gene_IDs-OT_Lightsteelblue1
Genes (49): AICDA AP1S2 AQP11 ASMTL C1R CCDC138 CD80 CDC16 CFAP91 CLN5 COMMD6 CPAP CUL4A DCUN1D2 FAM124A FARP1 GAS6 GCC2 GLRA2 GPC5 GRTP1 IL18R1 IL1R1 KLHL15 LYG2 MRPL57 MYOZ2 NCAPD2 NDFIP2 NEK5 NFKBID PCDH9 PNPLA4 POPDC2 PROS1 PUDP RGCC SGCG SIGIRR SLC38A3 SLC67A2 SPICE1 SRPX STS TEX30 TFDP1 TMTC4 UFM1 USP12

Column: 12864_2024_10573_MOESM3_ESM.xlsx-b_Gene_IDs-OT_Orangered4
Genes (48): AADAC ADTRP ALDH1A3 B3GALT5 BDH1 CDHR4 CEBPZ CETP CFTR CHAD CLIC6 CLTRN COL4A4 CPA6 CRYAA DHRS9 DLEC1 DNAI3 ERICH5 FREM2 HEPH HTR2B IGFBP7 ITGBL1 KCNJ13 KIF9 KL LRAT MLANA MSTN NTRK1 PLEKHG7 RARRES1 RBM47 SLC13A1 SLC13A4 SLC16A8 SLC5A9 SLC6A20 SLCO2A1 SPAG17 TF TLL2 TMEM72 TRPM3 TTR TYRP1 UPP2

Column: 12864_2024_10573_MOESM3_ESM.xlsx-b_Gene_IDs-OT_Darkslateblue
Genes (39): ACYP2 ALDH8A1 BST1 CAPN11 CAPN14 CCDC39 CCN6 CD93 COG2 CPN2 DTL DZANK1 EGLN1 ENTPD2 ENTPD6 EPHX1 FAM161A GPR137B HAO1 HINT3 LAMP5 MGME1 MSH2 NOL10 PKIB POLR1B RALGAPA2 RBM34 RELL1 RIN2 SLC46A1 SMIM26 SPTBN1 THBD TMPRSS6 TP53BP2 UBE3D WDR35 ZBTB24

Column: 12864_2024_10573_MOESM3_ESM.xlsx-b_Gene_IDs-OT_Saddlebrown
Genes (112): ABCF2 AEBP2 ANKRD11 ANKRD12 ARID4A ARID4B ARRB1 ATRX B4GALNT4 B4GALT2 BAP1 BBX BCL2 BOD1L1 CAAP1 CDK8 CELF2 CELF4 CHD1 CHIC2 CLCN7 CMTM4 CNOT4 CPEB2 CWF19L2 DNAJC2 EEA1 EIF5B ELK4 FBXW5 FCHO2 FEM1A FIGN FOXO1 FOXP1 FUBP1 FYCO1 GOLGA4 GPAT4 GRB10 HMGXB4 HNRNPU HYCC2 KEL KIAA0319L LASP1 LRRN2 MAF1 MAN2A2 MAPK10 MBNL2 MBNL3 MPHOSPH8 MTF2 NANP NDRG3 NEK6 NFIB NKTR NPRL2 NR3C2 NRG1 NRXN1 NUCKS1 NUCLEOLIN NUFIP2 OSBPL6 PARP6 PDHB PHF20 PI4K2A PNN PPIG PSIP1 PTBP2 PTPRD QKI RABGAP1 RBM25 RGS4 RHOBTB2 RNF145 SCN2B SEPTIN7 SH3PXD2A SLC38A7 SNX16 SREK1 SRFBP1 SRPK2 STK40 TAF3 TBL1XR1 TGFB2 THOC2 TIMM9 TMEM259 TMPO TNPO1 TNPO2 TNRC6B TOP1 TSPAN3 TULP4 UBL3 UPF2 URM1 VPS4A WWTR1 ZBTB20 ZNF710 ZNF740

Column: 12864_2024_10573_MOESM3_ESM.xlsx-b_Gene_IDs-OT_Pink
Genes (510): ABHD10 ACBD7 ACP6 ACTR8 ADCY9 AGAP1 AGO3 AHSA1 AK3 AKTIP ALG5 AMACR AMPH ANAPC10 ANKRD52 ANKRD9 AP3D1 ARC ARL6IP4 ARL9 ARPC4 ASB5 ASXL1 ATF4 ATG4A ATG4C ATOSB ATP2A3 ATP5F1E ATP5MF ATP5MK ATP5PF ATXN1L AUTS2 AVEN B3GALT6 BAMBI BCAS3 BCCIP BCDIN3D BHLHA15 BLOC1S2 BRCC3 BRIX1 BTF3 BUD31 C1D CACNA1E CALM2 CCDC27 CCDC47 CCDC59 CCNE2 CDHR5 CDK2AP1 CEBPG CENPN CENPQ CEP170B CEP20 CEP44 CER1 CFAP36 CHAC2 CHURC1 CIB3 CKS2 CLASP1 CLDND1 CLNS1A CLTA CMBL CNIH4 CNOT11 COL4A3 COMMD1 COMMD2 COMMD7 COX6C COX7A2 COX7B COXFA4 CPTP CSGALNACT1 CTIF CTXN2 CUL3 CYGB CZIB DCBLD2 DCTN3 DCUN1D5 DDX47 DDX6 DENND1A DERL2 DFFA DMAC2L DMRT2 DNAAF10 DNAAF2 DNAJC25 DNAJC5 DNAJC8 DNM3 DNMBP DOCK7 DPF3 DPM1 DUSP12 DUSP4 DYNLT1 DYNLT5 EARS2 EBAG9 EDF1 EEF1E1 EGR1 EIF2B1 EIF3A EIF4A2 ENTR1 ERH ERLEC1 ETNPPL FAAH FABP7 FAM151B FAM162A FAM162B FARSB FLII FOXI1 FOXJ2 FOXK1 FRMPD1 FTH1 FUNDC1 FUNDC2 FXN G6PC1 GABARAPL2 GAK GALR3 GAS2L2 GET4 GNRH1 GORASP1 GORASP2 GPR157 GPR180 GRIN2B GRPEL1 GTF2A1L GTF2A2 GTF2B GTF2F2 HAPLN1 HDLBP HEMK2 HEXB HIVEP1 HMGB3 HMGN5 HS3ST5 HSPB2 HUNK ICA1 ICE2 IGF1R IGSF5 IHO1 IL1RAP IMMP1L INIP INO80C INTS14 IP6K2 IQGAP2 IRAK4 ISCA1 ISCA2 ITM2A ITM2B KARS1 KATNIP KCNQ5 KDF1 KGD4 KIAA1671 KIF24 KLHL10 KPNA7 L3MBTL2 LACTB LARP1 LARP4B LAS1L LCMT1 LCOR LIMD2 LIN28B LIPH LITAF LRRC30 LRRC3B LRTM1 LSM11 LSM3 LSM5 LSM8 LUC7L LYRM4 LYSMD2 LZTS1 MACC1 MAD2L1BP MAGOH MAIP1 MAN2C1 MANBA MAP2K6 MAPK1IP1L MARVELD3 MAST2 MAT2B MC1R MDC1 MED31 MED9 MEGF6 MEMO1 MGLL MICOS10 MIF4GD MIS18BP1 MIX23 MLH1 MLYCD MMGT1 MND1 MOSPD1 MPC1 MPRIP MRPL14 MRPL18 MRPL21 MRPL23 MRPL32 MRPL35 MRPL39 MRPL53 MRPS15 MRPS17 MRPS25 MRPS27 MRPS28 MTCL2 MTF1 MTMR4 MTR MTRES1 MUC3A MXI1 MYBL1 MYCBPAP MYH10 MYO1E MYZAP NADSYN1 NAE1 NASP NAV1 NDUFA5 NDUFA6 NDUFAF4 NDUFAF5 NDUFAF6 NDUFB1 NDUFB10 NDUFS3 NDUFS4 NELFA NEURL1B NF1 NFAT5 NINJ1 NIT2 NKAPD1 NME7 NOAZFP NOP16 NOTCH1 NRTN NSMCE4A NUBP1 NUS1 OAZ1 OLA1 OPCML OSTC OSTN OXTR PAIP2 PARL PAX1 PBK PBRM1 PCNP PDAP1 PDCD6 PDE12 PER2 PFDN1 PHB2 PIGY PINX1 PITPNB PLA2G4E PMEL POLR1E POLR2F POU2F1 PPIB PPIE PPP1R10 PPP1R15B PPP2CA PPP2CB PPP2R3C PPP2R5A PRKG1 PRKX PRR35 PRRC2B PRRC2C PSD3 PSMA3 PSMA4 PSMA7 PSMB2 PSMB7 RAB12 RAB37 RAD9B RAE1 RAMAC RAP1A RAPH1 RASGRF2 RBM18 RBM19 RBM33 RBM8A RBX1 RER1 REXO2 RHOT1 RIT1 RMP64 RNASEH1 RNF13 RNF146 RNF186 RNF207 RNF43 ROMO1 RPL22L1 RPL37A RPL39 RPN1 RPP30 RPS21 RPTOR RRN3 RSRC2 RTF2 RUBCN RUVBL1 RYK SAMD13 SAP18 SAP30BP SCD5 SCP2 SCRN3 SDHAF3 SEC31B SEC61G SELENOK SELENOT SEPTIN6 SETD5 SH3GLB1 SHMT1 SKA2 SKIC8 SLC16A6 SLC22A15 SLC25A12 SLC25A47 SLC30A4 SLC7A13 SLIT1 SMAD5 SMIM20 SMTN SNAP25 SNAPC3 SNRNP48 SNRPB2 SNRPD1 SNRPD3 SNRPG SORCS2 SOX5 SPATA20 SPG21 SRP19 SS18L2 SSBP1 SSH1 SSU72 ST6GALNAC2 STARD3NL STARD5 STRAP SUDS3 SUMO1 SUMO2 SYNJ1 SYNRG TAF12 TAF13 TAOK1 TATDN1 TBC1D22B TBCA TCEA1 TCTN3 TEC TERF2 TET1 TEX261 TFB2M THOC7 TIMM17A TIMM44 TJP1 TK1 TLX2 TM2D1 TM2D3 TM9SF2 TMA16 TMED2 TMEFF1 TMEFF2 TMEM165 TMEM167A TMEM167B TMEM185A TMEM186 TMEM208 TMEM59 TMPRSS12 TMPRSS3 TMPRSS4 TNRC6A TOMM7 TOP3B TPMT TRMU TSC2 TTC12 TVP23A TXN TXNDC17 UBAC2 UBE2G1 UBE2I UBE2O UBR4 UBXN4 UCHL5 UPRT USP48 UTP11 UTP6 UTS2B VCPKMT VEZT VOPP1 VPS37A VSNL1 VTA1 WDCP WDR45B WDR75 YAE1 YIPF3 YIPF6 YLPM1 ZBTB8A ZDHHC3 ZFHX3 ZMIZ1 ZNF618 ZNF821 ZPLD1
